Gene lists read by software from the paper's tables and supplementary files (Rummagene). Names were converted to human gene symbols, whatever the organism studied; row order is not kept.

Genes (817): ZRANB2, LRRC69, SRPRB, GASK1A, AEN, TFPI, IDO1, ATP5MC1, SLC28A3, TMEM141, IPO4, ZNF492, SNX29, FBXL8, SBK1, GALC, NEBL, ABCG1, CD109, BPIFB1, LYRM4, TMEM223, DIO2, KCNN1, PTGIS, RAPGEF3, COX7C, RPS13, IL17RD, SS18L2, ASXL2, AKR1C1, VPS29, RPS15A, AKR1C2, TNXB, ATP5ME, ITGB2, EBLN2, NTAQ1, TNFRSF11A, CISD2, CRISPLD2, CA8, CDA, ERVMER34-1, TP73, PSG5, TANC2, RALGPS1, SF3B5, GATA2, SLC12A6, NT5E, TIMM8B, TRMU, CHD9NB, RPS14, THEMIS2, MRPL36, CCDC59, CD38, MATCAP1, ADAMTS16, IGFBP2, C1orf116, SH2B2, NEURL3, MYO1E, UQCC2, LHFPL2, TIPIN, TIMM8A, TNFAIP2, AGO4, SP6, QPCTL, TIMM10, CD163L1, PIF1, RFTN1, BATF3, PARP14, EMC9, NDUFS5, NDUFS3, CCDC33, NPAS2, SLC16A7, GINS2, B3GALT5, NBEA, CYSLTR1, PLEKHG1, H2AC20, SNRNP25, KLF5, PSMA3, SLC28A1, NDUFB9, LPAR1, PIK3IP1, NOTCH3, RIDA, COPS9, NDUFAF5, RPS18, CXCR6, ABHD2, UQCRHL, TPRG1, ST6GALNAC1, TMEM177, RPL37, LRP2, BCL6, DDTL, GBP6, TFAP2B, RBM3, TIMM17A, AMOT, COX6C, RET, EIF5A, NDRG1, C2CD4A, COQ3, FBXO32, RHOU, LTB4R, REEP1, LRATD1, ADGRF4, EP300, SNRPF, TCN1, GPR3, ETV1, CAPNS2, CES3, GFI1, CBX3, HS3ST3B1, CMSS1, SYNE2, TCHHL1, IL1RN, GEMIN7, MRPL54, UBE2T, HIVEP2, SCGB2A2, DEFB1, PNPLA7, RELN, THOC7, IRAG2, BDH1, RPL9, XYLT1, PTTG1, BMP3, OLFM2, CYP26A1, MEGF6, ABCA1, NRP2, CDKN2B, MTUS1, BCOR, ZNF185, HERC1, HSCB, ROMO1, COX7A2, UQCC6, MRPL1, SMAD3, NXT1, TRMT10C, RPS3, RPL37A, SLC22A4, PPM1L, MSMO1, MRTO4, RPS12, PPP2R3A, TMPRSS2, S100A9, ARHGAP32, CXXC4, DMBT1, HECW2, SUB1, RPL32, DSC2, CDKL5, RNF39, POLR2G, SNRPD2, SMOC2, CASP10, SMURF1, PLEKHM3, POP5, ERVK3-1, FLNB, GTF3A, CGNL1, MXRA7, NOS3, BORCS8, UQCRH, RPA3, NDUFAB1, PSMG3, SAMD12, NR5A2, EXOSC8, RPL34, MIX23, CYP4F8, BDKRB2, MPHOSPH6, COLEC12, MRPS12, USF3, SLIRP, HOXA10, CSF2RA, VTCN1, DCLK2, MUC16, FNBP1, VANGL2, PPL, ARHGEF12, ALPK3, CRIM1, ZFYVE1, SERPING1, ARHGEF2, CES4A, DAPP1, TXNIP, ZBED6, DNAH2, TGFBI, LSM6, NDUFA2, ALOX5, TUBE1, SYNPO, TMPRSS4, SRP19, AMOTL1, FOSL1, MFSD2A, HID1, ANKRD36, DPH7, KRT80, OLFML2A, DNAJC4, MTHFD2L, NDUFAF2, CHODL, DDX60L, COL12A1, LGALS9, ITGAE, NDUFAF4, CPB1, RNF223, MYO5B, CRISP3, EXOC6B, DNAJC22, ATP5MF, ATP6V1B1, POLD2, ACTBL2, ARHGEF37, RPS3A, PTPRB, LUC7L, CKLF, SOX18, IGFBP3, PAM16, PLCD1, PTS, LRP1, RPS20, RNF213, EGR1, ATP5PO, TAF1D, PLEK2, GRK5, ZNF692, SGSM1, CLDND2, IGIP, MEX3B, LRR1, COX14, ATP5PF, GSTM3, PSCA, FOSL2, ANKRD61, UBE2H, MKKS, ADGRA2, RPS21, ZNF814, BIRC6, COPS3, ODC1, CBR3, LRBA, POLR1H, RPL27, ADPRH, BMAL2, GABRA1, PNRC1, RPL22L1, SVIL, DTYMK, FGB, SDCBP2, RBIS, LRRC61, MAF, RPS6KA2, MGAM2, HPRT1, PFDN5, CASP14, NEDD8, CEL, PRDX4, RABGGTB, ALPP, COX7B, PLA2G12A, SORT1, DAG1, ST6GALNAC5, MAD2L1, DHRS9, SAMD11, POU2AF1, OXTR, RAB11FIP1, ADCY5, PTCH1, ERP27, MALSU1, RANBP1, PSMG4, NDUFB2, HACD1, KCNN2, KPNA7, MAML2, AOC1, RPS16, CKS2, STON1, ATP9A, RAB27B, ADAT2, PILRB, EOMES, SMAD9, HMCN2, MROH6, FAM227A, NDUFA9, METTL8, AARD, CCNG2, RMND5A, KHDC4, RUSC2, COL17A1, RGCC, ACE2, SLC8A1, DMAC1, SCEL, ZNFX1, CA12, PTPRE, CENPW, DAPK1, AGRN, DYNC1H1, SNRPE, GPM6B, RGL1, ADM5, ANGPTL4, SLC6A17, SLFN5, KIAA0513, DYNLT2B, CKS1B, C19orf53, TUBB3, RBX1, LSM10, LSM3, TSPAN8, CUL7, HELZ2, CRACR2A, RASD1, ZNF506, CAMP, XDH, RSAD2, CSTA, FARSB, BHLHE41, UQCR10, FAR2, DDX39A, DSP, PKD1L2, JAK1, MRPL13, LAMA3, DPF1, METTL1, PFDN4, KLHL24, RPS17, PLCE1, ABO, CELSR2, PTPRR, CYCS, PTPRM, EEIG1, RDH10, ZNF44, RCL1, ADAMTS9, KCNJ15, KLF13, KLK6, SNX33, SLC48A1, HK2, LDLRAD4, STS, ZNF121, PRMT1, EEF1B2, PATJ, GRN, MRPL16, PADI1, CD22, PCDHGB5, SERPINA5, ELF3, ATP1A3, RAB11FIP5, FAM216A, CENPX, HDAC9, TTC9, FSTL4, ATL1, CALCOCO1, MRPL46, SERPINE1, CHST3, TOMM22, ARL4A, NOP56, CFH, TPPP, SYTL5, PAK1IP1, MTLN, STRA6, KIF3C, LBP, DAB2, SOX11, CAPN5, ELMO3, ZNF530, GSDMA, TMEM258, SPTAN1, PHLPP1, SLAMF7, FCGBP, XTBD1, PIGR, SNRPG, MYO1D, SLC15A2, GNAL, MRPL21, SEMA6C, POP7, CAST, ETV5, CHRD, HLX, GPRC5A, FMN1, SAMD9, GSTO1, ATAD3B, SLC5A1, NDUFB1, GRIK3, PIP, CEACAM5, OBSL1, CAPN9, SAMD4A, ABCA4, CD302, CDKN3, CD274, NOP16, LYRM7, NTF4, MACF1, CMPK2, RPL35A, RASGEF1A, AHNAK, MUC4, KRT13, ADRA1D, RPS26, FKBP4, CEP68, EIF1AX, LOC102724594, EEF1E1, SAMD13, HSPB8, ATP2B4, SLC27A5, IGF1R, HINT1, PLD1, CYP27C1, NYNRIN, KIF13B, CDYL2, SEC61G, NDUFA1, COA4, SPNS2, LOC124902694, TRANK1, EDARADD, MRPL14, LTBP1, SUSD2, MIEN1, FOXO4, SYT16, RASSF2, TRIM2, FN3K, HOXC8, KRT4, POLR3K, RPS23, MUC20, ECE2, SMPD3, FOXQ1, HEG1, PPIL1, KDM6B, MCTS1, CPD, MGAM, HAP1, DOCK8, BMF, TNIK, COBL, CPPED1, PDCD5, UBL5, HMGN3, ADAMTS15, DAPK2, TP53INP2, SAMD5, MRPS23, AKR1C3, LANCL3, ITGB4, ZNF69, SYBU, RIGI, PTPN21, LBH, POLR2L, ERH, BRI3BP, ELP5, UQCRQ, PPIH, PDE5A, MAGOHB, NR2F1, FNIP2, RPL24, OTUD1, BDNF, NOCT, CT83, SHROOM4, KISS1, TCAP, TGM2, ATP5MG, MT1X, KRT6B, CEACAM6, ALDH1A2, FBLN2, ATP5MJ, DNAJC19, DOCK11, HSH2D, DDT, SLC47A1, S100A3, MRPL51, RPS6, YPEL2, GREB1L, SULT1A1, CCN2, RPS27A, EMP1, UQCC5, VPS13C, DUSP6, PCNA, KLHL38, PNISR, MMP7, RPS10, RGS20, RPL26, LRRIQ1, DCUN1D5, KIAA0319, VSTM2L, FN1, CDH5, TAOK1, GTF2H5, H2AZ1, CEACAM1, LSM5, DISP2, FURIN, NIBAN1, RORC, ATP5F1E, TRIM31, RND1, MCTP1, S100A7A, MTARC2, BMPR2, BCAS1, SPTB, ANKRD18A, OASL, GLB1L2, TDG, ZNF648, AFAP1L2, PGC, PBX1, DCTPP1, EXOSC2, STAC, ARHGEF28, AKAP12, GALNT12, HPGD, ELFN2, CTTNBP2NL, NCKAP5, ATP9B, TMPRSS3, UBR4, TJP3, TUSC1, PIP5KL1, NOPCHAP1, UPK2, XRCC3, NUP37, PLEKHB1, TNNI2, NAV3, TMEM229B, IMMP1L, TCP11L2, GGACT, MAPK12, PDLIM3, SNRPD1, ZCCHC2, DNAH14, F8, TXNDC17, NQO1, RPS5, PKHD1, MND1, SEMA7A, HTR3A, FKBP11, METTL26, VWA7, TMA7, MUCL1, KDM7A, PRR3, KLHL30, UBE2S, KLF4, SKOR2, SEMA3A, ZNF462, IVL, HSPE1, COXFA4L3, VCPKMT, IKZF3, SNRPA1, FRMD3, POLR3G, NCBP2AS2, PTPRH, EVPL, RASGRP3, RPS29, EDIL3, CREB3L1, ATP5MK, MCOLN2, TIMP2, CD55, SNX30, TIMM9, SPOCK1, L1CAM, IFIT2, PLAT, RPL39, FAM229B, HMBS, THSD4, RETSAT, SLFN13, ZNF239, TNKS, RNF152, RAN, MYH14, LURAP1L, IL22RA2, SERPINB2, PRR15L, RPF2, SYNE1, KDR, GAB2, NATD1, ISOC2, FAM110B, ALPG, GLUL, CHLSN, KDM5B, LYLDT1, LPAR6, GPR153, ITIH6, RAD51AP1, COX5B, ENTPD3, PDCD1LG2, LSM2, DDX60, ADD2, GEMIN2, PHPT1, SLITRK6
Column: Table_1.xlsx-HCC1954_ATR_vs_HCC1954_AT-ID

Genes (815): MPHOSPH6, JAK1, TAOK1, GSTO1, NTAQ1, NXT1, TRANK1, S100A9, GTF2H5, EMP1, RPS14, RUSC2, RNF152, CD22, CMPK2, GALC, KISS1, COPS3, UQCRQ, PLA2G12A, BMP3, SCEL, EBLN2, RELN, NT5E, POLR2L, CD274, GREB1L, SH2B2, CASP14, EXOC6B, CAPN9, CYP4F8, SEC61G, ECE2, ARHGAP32, KDR, IRAG2, NOP56, OTUD1, ANKRD36, DOCK11, SS18L2, LRBA, CXXC4, DSC2, PRR15L, MEGF6, EEIG1, HS3ST3B1, RCL1, MRPS12, DYNC1H1, TMA7, ATP5PO, POLR2G, DDT, PKD1L2, OLFML2A, PIP5KL1, LPAR6, TJP3, ITGAE, CELSR2, SEMA3A, BHLHE41, MYO1D, MUC4, CENPW, ERVK3-1, CHRD, PIP, NDUFB9, SAMD13, NOP16, XRCC3, SLC6A17, SLC15A2, DISP2, MIEN1, RPS27A, LYRM4, GPR3, LTBP1, MRPL54, CAPNS2, MGAM2, SMAD9, XYLT1, ATP5F1E, NDRG1, TNFRSF11A, LOC102724594, SERPING1, TIMM9, PLEKHB1, AKR1C1, ADCY5, ITGB4, ADM5, KLF13, AMOTL1, HECW2, DMBT1, KIAA0513, PAM16, IL1RN, KCNJ15, NDUFB1, DIO2, EMC9, MRPL36, STS, ZNF44, LSM10, LHFPL2, PTPRR, SAMD4A, FCGBP, IPO4, NEDD8, UPK2, LSM2, LPAR1, ZRANB2, RNF223, KLF4, L1CAM, SAMD12, TXNDC17, CYSLTR1, GALNT12, C1orf116, THEMIS2, CBX3, EIF5A, TMEM258, LDLRAD4, ACTBL2, VPS29, MRPS23, SLIRP, RPS12, AOC1, PHLPP1, SNX33, IMMP1L, DDTL, ELP5, SP6, PNPLA7, KDM7A, CDKL5, USF3, RPS29, PRMT1, MAPK12, THOC7, FLNB, EOMES, KLK6, RSAD2, VSTM2L, UQCRH, BCOR, HFE, MTARC2, NEURL3, RALGPS1, PTGIS, PRDX4, VWA7, HID1, ZNF506, SYNPO, HDAC9, CALCOCO1, GRN, HMCN2, NDUFA2, IFIT2, MUC20, SLFN13, NQO1, LRRC69, SAMD5, RPS6KA2, FBXO32, RETSAT, POP7, GABRA1, HTR3A, RASGEF1A, CCNG2, DHRS9, ADGRF4, PFDN4, DCTPP1, BPIFB1, LGALS9, CPD, RAB27B, ATP9A, RPL34, PKHD1, NAV3, CD302, TRIM31, TNNI2, RPS17, RPS13, RPS20, ADAT2, POLR1H, EEF1B2, TMPRSS4, ST6GALNAC5, NDUFS3, ATP5MF, TIMM17A, KDM6B, UQCC6, ATAD3B, SNRPD1, TDG, NDUFAB1, MYO5B, KCNN1, MCTS1, UQCC5, SPNS2, NDUFA1, HSCB, NUP37, TIPIN, CA8, ELF3, ADRA1D, FAM229B, NOCT, KIF3C, UQCC2, SLC48A1, CYCS, ADAMTS15, SLC28A1, IGFBP2, SDCBP2, GASK1A, SNRPG, GFI1, BMPR2, TANC2, RPF2, PIGR, RPL9, ELFN2, HK2, CPB1, DSP, CES3, SNRPE, ITGB2, ALPK3, BDH1, CAMP, ZNF185, ALDH1A2, ZNF121, BRI3BP, HSPB8, HEG1, CISD2, ANKRD18A, CMSS1, GNAL, KLHL30, SMURF1, CASP10, CDYL2, ARHGEF2, AFAP1L2, MIX23, TMEM141, ADD2, ATP5PF, METTL8, TIMM8A, ZBED6, COXFA4L3, GGACT, PATJ, MXRA7, COL17A1, DPH7, SLC12A6, FOSL2, ODC1, MCTP1, MRPL51, PLEKHM3, KIAA0319, F8, NTF4, RPL39, MAD2L1, AKR1C2, HLX, KLF5, TUSC1, DTYMK, MAML2, RND1, GSTM3, CEP68, KLHL24, RGL1, DAPP1, FBXL8, NOS3, CYP27C1, ATP2B4, BDKRB2, VANGL2, GRIK3, CRIM1, MSMO1, PTS, TNKS, SLC27A5, RPL32, ZNFX1, YPEL2, RBM3, TRMU, SERPINE1, RGCC, H2AC20, TCAP, LRATD1, TP73, UQCRHL, UQCR10, MAGOHB, FMN1, EVPL, ATP5MJ, RASSF2, ACE2, ZNF814, LSM6, LURAP1L, GAB2, SPTAN1, GEMIN2, GTF3A, NRP2, TMEM229B, SF3B5, NYNRIN, ZNF239, ERVMER34-1, EIF1AX, MALSU1, UBE2T, DNAJC19, EP300, H2AZ1, TMPRSS2, SEMA7A, RAPGEF3, RPL27, MRPL14, RHOU, GATA2, PRR3, CRACR2A, TIMM8B, KRT4, TMEM177, PAK1IP1, ABCA4, SKOR2, PCNA, ATP5MK, DCLK2, HACD1, PLEKHG1, SAMD9, MTHFD2L, ZFYVE1, SMAD3, CLDND2, CKS1B, PPIH, DAB2, ARL4A, LTB4R, OASL, PGC, CHST3, COQ3, S100A7A, PSMA3, MROH6, NDUFB2, NR5A2, LANCL3, EDIL3, RASD1, COL12A1, FNIP2, SMOC2, HERC1, ANGPTL4, CAST, PTPRE, NEBL, ABCG1, ATP1A3, LBH, RAN, HOXC8, FNBP1, CDKN3, STRA6, AKAP12, HMBS, ABHD2, ZNF648, IL17RD, MRPL16, POLR3G, LYLDT1, COBL, ABCA1, DCUN1D5, NDUFAF5, CCDC59, RPS5, DYNLT2B, COPS9, CYP26A1, SNRPD2, PSMG4, ROMO1, COX7A2, CRISP3, MAF, S100A3, TCN1, TSPAN8, COA4, LYRM7, CSTA, POLD2, PCDHGB5, PTPRH, MATCAP1, ALPG, ZNF69, DEFB1, PDCD5, QPCTL, DDX39A, SORT1, FAM110B, TIMP2, HMGN3, CD163L1, NBEA, DMAC1, EDARADD, CPPED1, RAB11FIP5, TUBB3, TCP11L2, TAF1D, ALPP, BIRC6, SBK1, ERH, RPS15A, SYT16, DNAJC4, RPL35A, HELZ2, VCPKMT, CCN2, NDUFA9, MTUS1, BATF3, SLC47A1, PTPRM, ANKRD61, MTLN, SNRPA1, GPRC5A, CEACAM6, RPA3, SLC5A1, HSH2D, TNXB, NIBAN1, TNIK, RPL24, UBL5, PPL, TFPI, CXCR6, TPRG1, UBE2S, THSD4, PLAT, ATP6V1B1, LSM5, CBR3, COX6C, MGAM, RPL37, PTPN21, RBX1, MRPL13, DPF1, PSG5, NDUFAF2, TGFBI, RAD51AP1, CKS2, HINT1, RDH10, RPS3, GLUL, ARHGEF12, XTBD1, CREB3L1, IKZF3, TOMM22, ADAMTS16, RMND5A, PDCD1LG2, SPOCK1, PLD1, ZNF462, NR2F1, TPPP, PLEK2, MACF1, GSDMA, RPS6, MRPL1, PDE5A, CHODL, AGRN, FKBP11, PPP2R3A, TUBE1, CGNL1, MMP7, SNX29, GPR153, ZNF692, RPL26, SERPINA5, NDUFAF4, MRTO4, C19orf53, CD55, SLC16A7, MEX3B, TP53INP2, TNFAIP2, PLCD1, POU2AF1, ATP5MC1, RORC, LRP1, VPS13C, RGS20, KIF13B, GPM6B, SEMA6C, KDM5B, TTC9, FAM227A, DOCK8, FARSB, POLR3K, PHPT1, KPNA7, PSCA, RIGI, RNF213, SOX18, BMF, ASXL2, CA12, CUL7, IL22RA2, NOPCHAP1, FSTL4, PTTG1, B3GALT5, SLAMF7, DNAH14, ATP5MG, ADAMTS9, FURIN, MT1X, SNRPF, RANBP1, EXOSC2, FN3K, MND1, COX5B, FKBP4, CENPX, GRK5, CEL, PBX1, FOXO4, RIDA, SAMD11, STON1, ENTPD3, COX7B, AHNAK, PADI1, GEMIN7, ADGRA2, SYNE2, CHLSN, LSM3, FOXQ1, KLHL38, ARHGEF37, SUB1, SOX11, MYH14, SERPINB2, RFTN1, ERP27, KRT6B, TXNIP, RET, ATP5ME, PPIL1, SRP19, ETV5, AEN, OXTR, ALOX5, CDKN2B, HPRT1, LRR1, SYNE1, FRMD3, GBP6, TMPRSS3, SVIL, ITIH6, CRISPLD2, SLC8A1, BMAL2, TCHHL1, PIK3IP1, PFDN5, TIMM10, MRPL46, RPL22L1, IVL, ABO, MUCL1, TFAP2B, TRIM2, SYTL5, LRRC61, CFH, EEF1E1, NPAS2, SNRNP25, POP5, FOSL1, UBE2H, MYO1E, C2CD4A, EXOSC8, PNRC1, IGFBP3, DDX60L, BORCS8, CEACAM1, PNISR, ST6GALNAC1, RPS3A, BCL6, SLITRK6, RABGGTB, KHDC4, CCDC33, PTCH1, CD109, FAR2, ZNF530, PTPRB, CT83, PLCE1, OBSL1, PIF1, HIVEP2, PPM1L, NCKAP5, SULT1A1, COLEC12, CKLF, FGB, RNF39, RAB11FIP1, SUSD2, RPS21, IGIP, NOTCH3, MCOLN2, NCBP2AS2, ZCCHC2, COX7C, CDH5, RPS10, RPS18, MRPL21, METTL1, REEP1, TMEM223, ELMO3, GLB1L2, FN1, NDUFS5, ETV1, LAMA3, RPS16, GINS2, SMPD3, LUC7L, MFSD2A, DAPK2, SPTB, UBR4, FBLN2, SNX30, LRP2, KRT80, AMOT, SLC28A3, DAG1, AKR1C3, HSPE1, ADPRH, ZNF492, CAPN5, SLFN5, HOXA10, LRRIQ1, PDLIM3, NATD1, KRT13, XDH, COX14, DDX60, IGF1R, ATL1, CTTNBP2NL, STAC, EGR1, HAP1, BDNF, ARHGEF28, AARD, PSMG3, DAPK1, CES4A, MKKS, SLC22A4, RPL37A, SRPRB, MUC16, SYBU, METTL26, SHROOM4, LBP, SCGB2A2, CD38, SGSM1, FAM216A, RASGRP3, VTCN1, TGM2, CDA, RBIS, BCAS1, IDO1, CSF2RA, CEACAM5, TRMT10C, DUSP6, DNAJC22, KCNN2, PILRB, RPS26, OLFM2, RPS23, HPGD, PARP14, ISOC2, ATP9B, DNAH2
Column: Table_1.xlsx-HCC1954_ATR_vs_HCC1954_AT-Gene_Name

Paper: PMC10353540 (part 2 of 2)
